Paper: PMC7555709 (part 1 of 2)
Source: Rummagene, which extracts columns of genes from supplementary tables. Genes are given as human symbols even where the study used another organism, and not in the table's order.

Column: Table_3.XLS-DEGs_at_12_h-Supplementary_Table_S3_The_differentially_expressed_genes_DEGs_in_HCV-infected_Huh7_cells_at_12_36_and_60_h
Caption: infected and control cells at 12, 36, and 60 h, respectively (Figure 1A and **Supplementary Table S3**)  The differentially expressed genes in HCV-infected Huh7 cells at 12, 36, and 60 h  Click here for additional data file
Genes (49): MTCL2, PCSK9, SLC18B1, FAT4, MYH7B, SMAD6, RRAGC, HS1BP3, NPPB, INSIG1, TLN2, SULT2A1, RAB29, MTCL1, PNRC1, UAP1L1, HCN4, NMB, KMT2D, CYP51A1, VEGFB, H2BC17, CCL20, RRAGD, NOTCH1, CXCL10, MUC13, GNPDA1, HPGD, CCNG2, H4C2, ONECUT1, SHANK2, FAT1, STEAP1, KLHL24, PAH, HMGCS1, NEU1, FUCA1, MVK, SERINC2, AKR1C2, DMPK, SLC1A3, GPR75, AKR1C1, SQLE, DZIP1L

Column: Table_3.XLS-DEGs_at_12_h-Unnamed_5
Genes (50): SLC18B1, NEU1, NPPB, KMT2D, MYH7B, H4C2, CCNG2, STEAP1, HCN4, VEGFB, MTCL2, NMB, RRAGD, FAT1, FAT4, KLHL24, PAH, DMPK, SQLE, SMAD6, HS1BP3, HMGCS1, RAB29, RRAGC, FUCA1, MUC13, SERINC2, GPR75, MTCL1, H2BC17, NOTCH1, MVK, UAP1L1, PCSK9, CCL20, CYP51A1, LCOR, DZIP1L, TLN2, CXCL10, SHANK2, ONECUT1, SULT2A1, HPGD, PNRC1, GNPDA1, INSIG1, SLC1A3, AKR1C2, AKR1C1

Column: Table_3.XLS-DEGs_at_36_h-The_differentially_expressed_genes_at_36_h
Genes (488): INPP5J, GJB1, TMT1B, PHLDA1, DDIT4, ZNF211, MYORG, PTBP2, PLA2G4C, TTR, PRAG1, CDK17, CEBPG, KDM7A, DUSP16, DOP1A, SENP7, TSPYL2, FOXO3, HERPUD1, SLC25A36, ZKSCAN8, ZNF620, GMEB2, SIRT1, TUFT1, CCNL1, ZC3H12C, RIPK2, SDC1, RNF19A, GNA13, ERF, ZNF416, ABLIM3, LACC1, PPM1K, SLC7A1, APLF, PIM1, TNFAIP3, CHIC2, PRICKLE2, ATXN7, HEY1, LARP6, H2AC25, ASNS, KCTD11, H2BC17, GATM, STBD1, SAPCD2, SCARA3, ZNF805, CRYBG1, ZBTB49, MIDEAS, TMT1A, ERN1, KNG1, KLF4, BHLHE40, ZNF419, SKIL, TOGARAM1, SLC2A6, NFKB1, MGST3, YAF2, HSPA8, ABCA5, KCNMB3, RHOB, HABP2, NAPB, RHOU, SOWAHB, LYST, ATOSA, PAPPA, LRP12, GDF15, RAB33B, IRF2BPL, CBX4, TRPC1, ZNF470, C5orf34, CEP85L, ZSWIM4, CSRNP1, MBL2, BACH2, ZEB1, PIK3IP1, SH3RF1, ALPK2, NFKBIB, GOLGA6L4, JUNB, KCNT2, SH3TC1, RASSF5, ZNF532, HIVEP1, ZBTB25, BBC3, TIFA, PCK2, DENND5A, AHR, SACK1G, NFKB2, RUSC2, ZSWIM6, TSC22D1, HAMP, RND3, SLC1A4, GZF1, AREG, HNF1A, DGAT2, FILIP1L, MAFF, TNFRSF9, PNRC1, KLF6, CARS1, ZNF134, CEBPB, ZSCAN12, RUBCNL, DENND3, ISL2, CPEB4, ZFHX2, PLEKHG3, YPEL2, AQP3, SERPINB9, PPFIBP2, CFAP251, SATB1, KLHL24, ARHGAP26, NFKBIA, ZNF557, XRN1, KLF7, ZBTB2, TBC1D22B, TRIM23, ZNF619, ING3, HSPB8, LRRC8D, HTRA3, ATP2B2, DUSP8, SEPSECS, MOB3B, CLK1, KPNA5, CHD2, SYT11, FGD4, H1-0, RASSF9, ZNF791, MMP19, PIM3, GAB2, CTTNBP2NL, EDN1, TUBE1, KRABD3, RFLNB, NBPF26, ZNF529, TP53INP1, PPM1D, JMJD1C, SYS1, EFNA1, CLK4, ENO3, SH2B3, GPR37, MTHFR, IRF1, ZNF689, MRTFA, BMF, ZBTB10, LCA5, HROB, HIVEP2, CHAC1, IRS2, HELQ, ZFP36, TLE4, NFKBIE, OTUD7B, DEPP1, MAP3K14, OLFM2, SYDE2, LRRC3, HDAC9, SLC7A11, ANO9, BTN2A2, LYSMD3, SLC25A25, ZNF548, RAB30, ZSCAN22, GDAP1, SLC6A9, ZC3H6, THAP9, CBLB, FAM53C, FOS, PRRG4, LURAP1L, DENND4A, ZNF442, TSC22D2, SERPIND1, TOX3, KDM6B, DNAJB9, TIPARP, FRAT1, SOCS3, PLEKHH3, NR4A1, H1-10, KLF9, NUAK1, FSTL3, CYP1A1, RAB17, BCOR, CNOT4, ZNF597, JMY, KLF10, PLEKHM3, NR3C1, CXCL3, SERTAD2, SNAPC1, KIAA0753, TICAM1, SLC22A15, HOOK2, KDM6A, GTPBP2, TBX3, TAPT1, VEZF1, SH3BP2, MXD1, ZNF550, H2BC18, ZNF79, RIPK4, IER2, HDAC5, RELB, CTH, CDC42EP2, BTG2, ZNF503, PTPRH, ZNF606, DAPK3, RPS6KL1, DMRTA1, ZNF501, RIOK3, BCL6, PROSER2, FOSL2, ATAD2B, GADD45B, TCIM, NIPAL2, SPRED1, H2BC15, SCAF8, PLK2, SOCS2, RBAK, H3C4, ZNF230, ZNF566, GATA3, AKNA, PPP1R15A, BACH1, ZSCAN2, ST6GAL1, LONRF3, IPPK, TBC1D19, ZNF264, GADD45A, SYNGAP1, IRAK2, CSPP1, ZNF681, DDR1, GPCPD1, CDKN2B, FZD5, USP53, SMAD9, HES1, ERO1B, PPP3CC, GRPEL2, GORAB, SLC1A5, NOCT, DUSP1, AMMECR1L, CSGALNACT2, ZNF398, NFIL3, ADPRM, SLC9A1, SESN2, PIBF1, ARID4A, YTHDC1, TXNIP, MAP3K9, NFXL1, PLEKHF2, CYLD, ZNF274, ELF3, CYP1B1, MAP3K1, ZBED8L, ZNF628, GLIS3, ZSCAN9, ELOA, ZNF181, MPP1, SYNPO, FOXO1, NR1D2, THUMPD2, DDIT3, EGR1, ZNF555, TP53BP2, BCL3, CCDC66, ACSL1, ZNF16, OXTR, RSRC2, MACROH2A2, PXK, KIF27, RNF111, SPINK5, TMC7, MAFK, INHBE, TRIM31, WHAMM, PER1, DUSP10, TSC22D3, ATF3, MYCN, SIX4, SLC9A8, NEDD9, NUDT18, CCDC174, ZNF460, NRIP1, MTHFD2, NEURL3, SYNE1, ZNF319, SLC16A6, ZNF844, NUAK2, JUND, DHRS3, CEP295, SPX, ZNF627, HOXA1, APOA1, PPFIA3, CREB5, ZNF436, KLF15, KLF11, STC2, INTS6, RASD1, IKBKE, REL, IER3, ZNF324, SPTLC3, ARHGEF40, GRHL1, TRIB3, SAMD4A, ARID4B, KIF5C, SYNJ1, ADM2, ZNF654, ABCA1, CEP95, CDKN2AIP, S1PR2, LMCD1, ZNF773, DKK1, HCFC2, VSNL1, CDC14A, TTC21B, CXCL2, JAK2, SHC2, CROT, TMEM184A, ZBTB21, AMOTL2, ZNF772, ZNF563, SNAPC4, TYW1B, EPC1, SPAG1, ZNF543, ZNF615, ZNF641, JUN, TIGD2, NFATC2, FAM76B, H2AC7, GC, SLC3A2, ZNF256, STON2, AJUBA, TRIM39, CREBRF, SERTAD1, RYBP, DENND4C, ZXDB, BLTP3A, TTBK2, ZKSCAN7, NKIRAS1, ARID5B, ZNF441, ZMYM5, FANCC, ERCC4, AADAC, RND1, FSD1L, EFL1, HSD17B7, ADAMTS6, BEST1

Column: Table_3.XLS-DEGs_at_36_h-Unnamed_5
Genes (487): CFAP251, AHR, ENO3, TMEM184A, LYSMD3, GNA13, ADAMTS6, NFKBIA, TNFRSF9, SLC7A11, FGD4, HIVEP1, HNF1A, USP53, BTG2, SIRT1, ZNF681, TBX3, SPINK5, PLEKHG3, LONRF3, SOWAHB, FAM47E-STBD1, DUSP10, TUBE1, TMT1A, HAMP, LARP6, CNOT4, GPR37, ERO1B, SATB1, MTHFR, ALPK2, ZNF548, ZNF79, ZNF805, LACC1, PLEKHF2, IER3, MGST3, H2AC7, BMF, ZSWIM4, GC, HABP2, ATOSA, TMT1B, CTTNBP2NL, PRRG4, PIBF1, ZXDB, DENND3, SH3TC1, BACH2, PPP1R15A, ZNF181, ZNF619, ARID4B, AQP3, ZNF436, DOP1A, ARID4A, FRAT1, RSRC2, NEURL3, DMRTA1, KLF7, BTN2A2, ZBTB10, ZBTB49, VEZF1, SPRED1, TYW1B, PIK3IP1, MAP3K9, SESN2, ERCC4, CEP85L, CARS1, TRIM23, KCTD11, YAF2, KRABD3, OLFM2, SH3RF1, MTHFD2, PNRC1, NAPB, NUAK1, ATF3, GAB2, PER1, ZNF550, SLC9A8, KDM6B, KLF9, ZSCAN2, BLTP3A, KLF4, TSC22D2, PAPPA, HDAC9, ZNF16, DENND4C, CLK4, CCDC174, ARHGAP26, ADM2, HCFC2, ZNF416, AKNA, TUFT1, GDF15, YTHDC1, CDC42EP2, FOSL2, SLC1A4, ZNF529, TCIM, LRP12, HSPB8, CDKN2B, S1PR2, CHD2, MBL2, GRPEL2, ZNF501, HDAC5, GZF1, MACROH2A2, JUND, ZNF773, SH3BP2, ZNF324, TRIB3, CTH, PPM1D, H2BC15, RND1, THAP9, LYST, H2BC17, RYBP, HOXA1, HIVEP2, HROB, CSPP1, NBPF26, AMMECR1L, TLE4, CYP1B1, RUBCNL, RPS6KL1, PIM3, TOX3, TIFA, RBAK, CEBPG, ATXN7, SMAD9, ZNF627, SLC22A15, BEST1, ADPRM, AMOTL2, CSRNP1, APOA1, SOCS3, FILIP1L, IRF2BPL, CHAC1, NFKB1, TSPYL2, NIPAL2, ARHGEF40, LRRC8D, RASSF9, DUSP1, ZFHX2, PIM1, PLA2G4C, MAP3K14, MMP19, PTPRH, ZNF555, IKBKE, KIF27, THUMPD2, NFKB2, DEPP1, ZNF791, DHRS3, SDC1, DUSP8, INPP5J, YPEL2, TOGARAM1, SLC6A9, OXTR, GADD45A, TTR, ZKSCAN7, TXNIP, ZNF566, GPCPD1, NR1D2, ARID5B, HERPUD1, HES1, ZSCAN12, ZSCAN22, NFKBIE, BCOR, FAM53C, ZNF563, TBC1D22B, DKK1, BBC3, SLC25A36, SPAG1, FSD1L, DENND4A, TP53INP1, JMJD1C, AADAC, SYNJ1, ZMYM5, RAB33B, HEY1, INHBE, RFLNB, SERTAD1, NOCT, C5orf34, CROT, ZNF211, ZNF470, FANCC, GDAP1, RUSC2, TAPT1, ANO9, PLK2, ZNF641, HOOK2, REL, ZNF620, ZNF441, CLK1, TRIM39, CYP1A1, MXD1, FOXO3, RASSF5, TSC22D3, BACH1, SCAF8, ATP2B2, SCARA3, IRAK2, TNFAIP3, PRAG1, SYT11, H2AC25, SENP7, KCNT2, TRIM31, CDKN2AIP, LCA5, JMY, FAM76B, TIGD2, ZNF532, ZNF844, HTRA3, SPX, TTC21B, ZNF264, H2BC18, SNAPC4, NFIL3, KLF15, RIPK4, ERF, IRF1, ABCA5, ZNF460, GMEB2, FSTL3, KLF6, SERPINB9, SYNPO, GRHL1, H1-0, RNF111, DDR1, ZNF274, ZNF543, EDN1, RHOB, LMCD1, STC2, DUSP16, APLF, MAP3K1, ZC3H12C, ZBTB21, PRICKLE2, NUDT18, JAK2, DDIT3, PPFIBP2, TICAM1, ELF3, FOXO1, TRPC1, PPFIA3, FOS, ZNF606, TP53BP2, ZSCAN9, CBX4, ZSWIM6, BCL6, ZBTB25, SAMD4A, ZNF319, ACSL1, PTBP2, WHAMM, MPP1, GATA3, KLHL24, NR3C1, SLC25A25, TSC22D1, LRRC3, ZBTB2, CCDC66, SHC2, ZNF689, BHLHE40, PPM1K, SYDE2, TMC7, SLC2A6, GATM, KIAA0753, SERPIND1, PPP3CC, GORAB, EFNA1, NFKBIB, CCNL1, SYNE1, TTBK2, RNF19A, SIX4, PLEKHH3, KLF10, CHIC2, ZNF557, DNAJB9, ZNF134, STON2, CDK17, ZNF654, ZFP36, KLF11, IRS2, ZNF628, CSGALNACT2, KDM7A, ZNF256, PXK, SLC7A1, KIF5C, XRN1, CEP95, HSD17B7, GOLGA6L4, OTUD7B, KCNMB3, ZNF230, RELB, DENND5A, PLEKHM3, SYS1, MYCN, DAPK3, NRIP1, ASNS, CXCL3, ZNF503, CREBRF, SAPCD2, TIPARP, HSPA8, MIDEAS, LURAP1L, NFXL1, TBC1D19, ST6GAL1, PHLDA1, ZNF772, ABCA1, HELQ, ZNF398, SEPSECS, SLC9A1, EPC1, JUNB, JUN, INTS6, NUAK2, IER2, SOCS2, GTPBP2, NR4A1, SERTAD2, GLIS3, BCL3, MRTFA, KNG1, SLC3A2, VSNL1, DGAT2, CPEB4, CDC14A, ZNF597, MYORG, RIOK3, ING3, ZC3H6, ELOA, ERN1, SPTLC3, ZEB1, AREG, RASD1, IPPK, SLC16A6, RND3, GJB1, MOB3B, AJUBA, FZD5, ABLIM3, NFATC2, ZNF615, PROSER2, H3C4, MAFF, SH2B3, ZKSCAN8, GADD45B, CREB5, KDM6A, CXCL2, ISL2, NKIRAS1, RAB30, ATAD2B, ZNF442, RAB17, NEDD9, CBLB, SNAPC1, KPNA5, CYLD, SLC1A5, RIPK2, LCOR, CEP295, EGR1, CEBPB, RHOU, ZBED8L, SKIL, H1-10, DDIT4, SYNGAP1, ZNF419, MAFK, SACK1G, PCK2

Column: Table_3.XLS-DEGs_at_60_h-The_differentially_expressed_genes_at_60_h
Genes (1311): OFD1, IPPK, NDUFS5, OAF, CENATAC, RRN3, PRNP, CRIP2, TMEM143, CPM, MARS1, FCGRT, TGFB2, THBS1, MACROH2A2, DNAJB2, OCEL1, BTD, AKR1C2, CEBPG, NKIRAS1, GMEB2, SLC25A23, AFP, ANXA6, CASZ1, STBD1, GLIPR1, MSRB1, ZNF543, CXCL2, CPT1A, C21orf58, AMOTL2, CEP126, HIP1R, ZNF512, ASB7, PGM1, KCNT2, SERPIND1, ZNF136, INPP5E, FAM53C, RRAGD, TUBA1B, USP54, SERPINB9, LRRC37B, RCHY1, CLIP4, PIEZO1, GLUD1, AHR, TM4SF4, ALDH6A1, OGA, DUSP16, ATG14, FADS3, PRKD1, SUMO3, TTC21A, UAP1L1, IDH2, OTUD1, AGA, MEF2D, RHOB, NDRG2, TST, AGFG2, MAP3K20, MT1E, C9orf85, SARS1, GORAB, TBC1D19, CEP57, SHC2, IER5, SIX4, ADI1, UPP1, DAAM1, KCMF1, TRIB3, BEND7, FNIP1, MCOLN1, CAMSAP3, LRSAM1, HSPA4L, NT5C2, ATG2B, NDUFB10, TRANK1, BEST1, WDR35, DPYD, NSMCE2, VEZF1, ZNF85, UBE3D, KNG1, SNX30, ANKRD1, SPINK1, PPP1R18, MYORG, SERPINF2, TCIM, NUAK1, PDGFB, NEXN, FBRS, TNFRSF9, HAL, PBX1, NIPSNAP1, F2RL1, SNRPD2, HERPUD1, RAC3, RAB9A, VLDLR, PCOLCE2, DTX3, ATOSA, HOXA1, MEP1A, ARHGAP26, H1-0, ANKRD44, SPRED1, ITPKA, ARID5B, SP100, TFPI, ZNF579, SQSTM1, TIFA, CYLD, NIPAL2, TRMT13, KIAA1217, RASAL2, ZBTB10, ZNF569, NUDT19, TMEM86B, CCDC66, LURAP1L, PIM1, SLC7A7, VPS37C, ZNF282, CNOT10, ZNF264, PARD3B, HES4, ZNF778, C8orf82, SPIRE1, SPINK5, NR1D1, ST3GAL1, FLCN, TBC1D23, ZNF79, DHRS2, TLK2, ACSL4, PHF21A, TMPRSS9, DBI, VPS8, PEBP1, SELENOM, MVP, TARS1, RFLNB, KIF5C, SPATA2L, LRRC45, MAP7D1, DMRTA1, PXK, TTLL7, LIPC, HID1, AGPAT2, BMP8B, NOCT, KLHL11, SHH, RAB30, CDKN2AIP, PPM1K, KMT5B, IKBKE, SMAD7, MPZL2, APOH, ZC3H6, VASN, RHBDF2, DAGLA, MPV17L, PEG10, GMDS, CCDC69, NME4, DGKK, SH2B3, CPEB2, ALPK2, CFI, SLC38A1, CXCL3, TMEM141, GABARAPL1, KLF4, CDYL2, HMGA2, PARD6B, RIPOR1, DUSP1, DDIT3, SEMA3D, ARHGEF40, PHLDA1, TSC22D3, PGPEP1, GPAM, LGALS1, ANK3, ZNF250, LYZ, JAML, TEAD1, MAP2, RASD1, RNF19A, ZFP30, ERO1B, ZNF672, PDE5A, SMARCD3, APOC1, ZNF460, ABCB1, LCA5, SPTLC3, SIRPA, ALDH1A1, HCFC2, BCL10, UBE2L3, SDC1, BKGD, SYNPO, PIP4P1, SLC16A10, CSRP1, KRABD3, CHIC2, SRXN1, RBP4, KIF24, JUN, BACH2, RAB17, ZSWIM9, CCNB1IP1, PLPP6, GLIS3, JADE1, ADH6, MAP1LC3B, RNF19B, SIRT1, CCDC91, F2, MIOS, COL12A1, HDAC5, PPARA, TNFRSF19, AADAC, MPDZ, ARL13B, CBARP, CDR2L, SLC7A5, PHLPP2, ZRSR2, CDK17, MAFG, HSD17B2, LONRF1, MMP19, F12, CD38, MOB3B, ATF3, NR1D2, GAMT, SH3BP2, OXCT1, SYCP2, NUP210, IFT56, ELOVL7, NDUFB4, ERCC4, GM2A, CREB3L3, ADM2, CTNS, AREG, JUND, CCN1, ZNF470, SPAG5, CSF3R, CNKSR1, EPHX1, ZSWIM4, BLTP3A, DYRK1A, HROB, KLF7, INSIG1, CEP68, DHRS3, PAQR3, EMID1, LRRC49, GDAP1, WDSUB1, LIPG, CP, XRN1, ABRACL, ITSN2, LNX1, TRMO, NTN4, EEPD1, ITPRIP, MISP, MTARC1, PROSER2, DAPK3, LZTS3, ZNF550, DUSP8, VSIR, ADAMTS6, PPP3CC, BRD1, STX1A, PPP1R13L, CNIH2, ZNF425, SPRYD7, TATDN3, KIRREL1, RHBDF1, STMN1, ENPP2, PFKFB2, RSPH3, TCP11L2, DLX2, S100P, SLC6A9, PXMP4, ARHGAP33, TGIF1, ZNF442, CLCN7, PECAM1, ARHGAP45, HABP4, CEBPB, TMEM198, EHD4, RAB33B, ATXN7, ID2, MIDEAS, AFF4, PRKAA2, CCDC112, SLC16A6, ZNF619, SNX8, PTPN21, ZNF324, IFT74, SLC41A2, RRM2, THAP1, NFKBIL1, ZNF641, THUMPD2, DENND3, C5orf34, IRF1, INPP5J, CYP1B1, FSD1L, ISL2, RUBCNL, PRDX1, SCARA3, NR3C1, ITGAL, SLCO4C1, MMP15, GUCY2C, GADD45A, TLE4, SOWAHB, ATP5MF, SUCO, PCBP4, ZNF844, COX6B1, METTL25B, NRCAM, CDC42EP2, RLIM, ZMYM5, ZNF274, ARHGAP39, SPRING1, SLC7A1, NCF2, SMOX, RELB, SWAP70, PIGZ, ZNF773, BMP4, EPG5, ZNF296, SLC9A1, ZNF212, TNFAIP3, PLEKHG3, FILIP1L, SLC38A9, AGMAT, RPS15, TYW1B, PPP1R15A, LDOC1, DDC, MTTP, MYO9A, ZFHX2, SEC11C, CYP27A1, CNOT12, OXTR, GSTK1, TTR, RPL7A, IGFBP4, BTBD9, BBS7, HGD, RPS4X, MBNL2, TBX4, SMTN, TFB1M, RRAGC, REEP6, GC, KDM7A, CYP4F3, TRMT11, LONRF3, GCC1, MPP1, CSF1, AGT, ZNF566, AJUBA, TBC1D22B, ALDH7A1, MOK, TNFAIP8, ZNF181, TTC21B, IL15, IFT52, PTTG1, RNF169, GRPEL2, YPEL5, AKT3, EEF1A2, SCP2, GJB1, RASL12, ABLIM3, PPARGC1A, LGALS8, CTH, B4GAT1, F2RL2, NEU1, WWC3, DNAH14, ASGR1, KLF15, CPN1, SLC12A6, FHL3, CXCL10, SLC1A5, NGEF, ISG20, CTTNBP2NL, RDH13, C2orf72, KLF6, IRS2, ERF, SLC37A1, JMJD1C, GATA2, CEP135, MAN1A1, SVIL, R3HCC1L, DTNA, ZFP69B, APOM, LRRC3, KIAA0513, ZBTB25, ACSL1, STEAP2, SLC9D1, SKIL, ASNS, ZNF213, NDUFAF8, RB1CC1, ETS2, SYT11, TRIM23, CPS1, AKAP12, SMLR1, CEP95, SNRPC, GKAP1, ZBTB2, DDIT4, MSMO1, RAB6B, ARFGEF3, PXDC1, GDPD1, KPNA5, ZNF654, TF, ZNF304, TMT1A, GSTM2, MAPK13, WDR47, FHL2, AP4E1, GPER1, SOCS3, SLC3A2, TRIM67, PDP1, RRAGB, SLC39A5, PARM1, OSBPL6, HTRA3, WNK4, ZMIZ2, SELENOK, IRAG2, APOA1, REL, RPS6KL1, SULT1C4, NRP2, LARP1B, NAV2, PLA2G7, SHROOM3, LTO1, SARDH, ASGR2, BCAM, HLF, RPL24, TMEM140, MTHFD2, EPC1, H2BC12L, SATB1, RP9, ARHGAP29, SLC35G2, ARPC1A, NAMPT, CHAC1, ZNF205, RASSF9, PTGDR2, CHN1, KDM6B, PTPN18, ZSWIM5, PAPPA, BHLHE40, ZNF48, LOX, PROCA1, ZNF669, SERAC1, RGL3, CA2, DNAJB9, GSN, FGFR4, CAT, VWCE, INTS6, SLC38A3, NAB2, MARCKSL1, PFDN5, ACVR1C, NIPAL1, PAWR, CTIF, PRSS23, NECTIN1, HP, BIRC3, TRIO, DSTYK, VGLL4, TAPT1, DENND4A, SLC16A14, YAF2, ADH5, SLC29A4, ANXA3, TXNDC5, GATA3, IL32, ARVCF, NDUFB3, MTMR6, FAM151A, IL18, SDSL, TIMM44, FZD5, FAM13B, DAB2IP, RHOU, CSPP1, PHLDB3, CFAP91, TAF1D, PON2, BMP2, ZNF507, NBEAL1, SH3TC1, H1-10, DMXL1, ZSWIM6, ITPKC, APLF, HIVEP1, RPL23, NUAK2, LYST, GAPDH, PDLIM3, FGB, PRLR, ORAI2, PLK2, JMY, SNRNP25, ERN1, STAG1, MBL2, CAV1, UNC13D, PLEKHA7, SPX, SLC1A4, KANK4, ZNF77, USP2, PACS1, GNA13, TSPAN15, GALK1, ELL, AFMID, SLC13A5, ZNF319, ZNF501, ATP2B2, ZNF140, GADD45B, TET3, TMEM176B, TFE3, MAFK, PTPRH, ANPEP, DDX60L, ZNF532, FBXO42, MGST3, TCEA3, CARS1, USP36, FGF2, AMBP, RPL21, SLC47A1, SLC12A7, SMCR8, UBASH3B, LHPP, SH3RF1, EPHX2, ORM2, TBKBP1, CCNL1, AGMO, CPB2, KDM5B, TP53INP1, OCLN, GAB2, DGCR6, RUSC2, LGR5, MYCN, PPM1D, CRYZ, ASB9, PYROXD1, DUSP10, PDZK1, STX11, CHD2, SOAT2, ANKRD42, HELQ, FABP1, ZC3H12C, GYG2, PTPN14, APOB, SLC7A6, STON2, THAP9, TMEM8B, MT2A, SPECC1, SMIM13, TIPARP, SULT1A1, SKP2, ANXA9, FASN, CCN2, ZNF503, CDKN2B, SLC38A7, ZNF689, CHST13, ADISSP, NFIL3, GOLGA6L4, ZNF557, H4C9, MTHFR, VWA1, TMEM184A, HNF1A, GSTA4, MAFF, AGO4, ZNF581, TBC1D8, VSNL1, ZFAND4, TIMM23B, TRIM36, AMOTL1, SEPSECS, TAB2, ZNF316, DNAJC1, OLFM2, MRAS, ATP6V1H, KLF11, TXNIP, IRAK2, MXD1, SNRPD3, RNF115, FABP5, CENPW, ZNF416, SERPINA4, ACHE, CEP295, DNAJB5, SEMA4G, ELF1, ZNF555, KLHL24, CRIM1, RIPK2, ZNF200, DIAPH3, POGLUT2, MYOF, CHST15, OSGIN1, CREB5, TRNP1, GTPBP2, MRTFA, UVRAG, DGAT2, UQCRH, SERTAD2, H2AC25, UBALD1, ING3, HDIP1, TMC7, BHLHE41, MAP2K6, TOMM40L, DUSP9, H2BC4, ZNF620, WWC1, KLF9, WWC2, LAMA3, CALU, ABCA2, FOXO1, RIGI, TMEM87B, GSDMB, ASL, PPIA, UNC5B, FOXG1, CLIP1, CLCF1, RPS11, MDH1, TOX3, PPP1R14B, NEDD9, CD55, DOCK11, SYNJ1, KLF10, NEDD4L, GATM, SCGN, ALDH1L2, CREB3L1, YPEL2, QPCT, ZNF451, IGF2, ARRDC4, CPEB4, SPINT1, ALB, SLCO2B1, ATAD2B, INKA2, DAB2, STC2, TRPM4, P3H1, SHB, LMCD1, CAPN2, SAMD4A, ZNF791, TTBK2, HDAC9, EBP, ZSCAN21, ZNF695, UGT2B4, ANO9, FGG, TEAD4, KIAA1671, OLFML2A, CFH, RND1, ACBD6, SH3BP4, SLC66A1, IFRD1, DUSP4, RAB11FIP4, SERPINE2, NFKBIB, TPI1, SIPA1L2, PPFIA3, TACC2, BSG, MYLK3, SLC25A1, MAP1B, ZEB1, KCTD11, ACVR1, ARID4A, ACADSB, LETM2, HCN4, NT5E, PIM3, RPS27L, MAOB, SMAP1, LIG4, SLC6A11, ACOX3, ATP5PF, SERPING1, BCAR1, MAP3K9, BMF, PRDM4, USP53, LANCL1, ATP5F1C, JDP2, DYNLRB1, HADH, NFKBIE, TICAM1, SACK1G, BAZ1A, ANKRD33B, TMEM97, DLC1, ZER1, RRBP1, ENC1, SPAG1, KLF2, SCCPDH, GDF15, ZNF256, MAP3K1, EFL1, YJU2B, PTBP2, CXCL8, LIPA, WHAMM, SLC25A25, DENND4C, RAB3IL1, CTNNBIP1, HMGN3, EXPH5, IER2, CFAP251, BHLHA15, ZNHIT6, MAP7D3, SLC1A3, CEP85L, TAGLN, RND3, FAM114A1, CLK4, HELZ2, TMEM150B, HECTD2, ITPRIPL2, PALLD, SLC36A4, DHCR24, HOOK2, ADNP2, MITD1, HABP2, H2AJ, NTS, TMEM14A, MAPK8IP2, TP53BP2, ZNF563, TNFRSF10B, ATXN2L, ANXA1, FGF19, CTSO, ACAT2, MMP11, CGRRF1, ZXDB, CETN2, BTN2A2, DDX43, CC2D2A, MED13L, INHBE, IFNLR1, RALGAPA1, CPNE8, STK17B, TMEM176A, SNAPC4, KCNMB3, ZNF529, MPHOSPH6, LRP1, TES, ZBTB21, ZNF628, SLC7A6OS, DNAAF9, ZNF398, UBL3, CDC14A, EREG, IGDCC4, HIVEP2, PLEKHM2, ARSJ, GZF1, MINDY3, GPC3, FAM171B, TUBE1, THAP3, NREP, GARS1, LNX2, FOXJ2, SFXN2, TOGARAM1, NR1H4, SYS1, ZFYVE1, SLC43A2, TMEM151A, SAV1, FGA, EDN1, ZBTB38, CYB5A, TLE1, FADS2, HEY1, MYC, TMEM128, TSC22D2, TNFRSF12A, STX3, PCDHGA10, AHCYL2, NFXL1, PRAG1, ZNF548, H2AX, PIBF1, COL7A1, BACH1, ZFP90, PIK3IP1, ST6GAL1, ZNF441, AHSG, MPP2, RIT1, EMP3, MAP3K14, POC5, TCF19, CROT, RARB, ABCA1, SMAD9, OTUD7B, BBC3, SLC7A11, CREBRF, AKNA, PPL, CACNA1G, KLB, BRAP, PNMA1, AKAP17A, CLCN4, NUDT9, IGSF1, CHML, ATOX1, MSANTD3, LACC1, SYT1, SPATA7, HSD17B14, SYNGAP1, DENND5A, SETD7, IDH1, NFKB2, ACSL5, UACA, MFSD6, NCR3LG1, LRG1, MGST2, HSPB8, NBPF26, ANKLE2, CCP110, RASSF1, CLU, ITIH2, PCDHB5, ARHGEF2, PLCXD1, ZNF627, CPN2, COL11A2, TUFT1, FRMD3, CDK6, H2BC12, ZNF184, MOSPD1, DEPP1, LRRC8D, CNNM2, FSTL3, AKR1C1, LARP6, CENPM, SLC44A5, MGMT, CD302, HECA, LIMA1, SULT1C2, HSPA8, PTAR1, HMGCS2, RAB32, CSRNP1, RSRC2, CXXC5, AP5Z1, SLC44A3, PAH, ARID4B, PLA2G6, TRPC1, ZNF805, CYTH3, MXI1, SLC22A15, PPP2R5B, AMN, FAM76B, CCL20, ZBTB48, SPC25, GPSM1, FOXO3, FAM162A, TBCEL, KDM3A, GCKR, ARMCX3, ENO3, NCKAP5, GLYCTK, VPS11, SLC44A2, PCDHB8, KRT19, NAPB, PLA2G4C, SCN9A, TUBB4B, LIN54, SULT2A1, HAS2, HOXA3, FOSL2, ZNF211, SYNE1, GINS2, ZNF329, CSGALNACT2, SMOC1, SOCS2, VCPIP1, SESN2, FGD4, HPX, PLEKHM3, IFT57, BEX2, POLR3C, EXOC3L4, AMMECR1L, KIAA0753, P3H2, H6PD, CYP4F12, SCD, VRK2, SYDE2, ORM1, RIOK3, C1orf115, JUNB, KIF20A, ANKRD6, CALR, KLHL5, PCSK9, ZNF419, DDR1, DHFR, NR1H3, MOAP1, ZSCAN12, CCDC174, ZNF16, LMLN, A2M, RPS24, MGST1, GPR37, SNAPC1, ALKBH1, ICA1, CYP1A1, SLC25A36, APOA2, TRIP6, NEURL3, CCDC93, RCBTB1, EFCAB11, TMT1B, HSPBAP1, FLNC, NATD1, NR4A1, CBX4, OPTN, DOCK9, PER1, DGAT1, AGTR1, SERPINA5, PCK2, ATP5MJ, APOC3, PWWP2B, SERPINA1, ZNF597, ATP10D, PNPLA8, ZBTB49, TNKS2
